Paper: PMC10589564
Source: Rummagene, which extracts columns of genes from supplementary tables. Genes are given as human symbols even where the study used another organism, and not in the table's order.

Column: medi-102-e35195-s003.docx-0-Genes
Genes (33): AIM2, CASP1, CASP3, CASP4, CASP5, CASP6, CASP8, CASP9, ELANE, GPX4, GSDMA, GSDMB, GSDMC, GSDMD, GSDME, IL18, IL1B, IL6, NLRC4, NLRP1, NLRP2, NLRP3, NLRP6, NLRP7, NOD1, NOD2, PJVK, PLCG1, PRKACA, PYCARD, SCAF11, TIRAP, TNF
